Gene lists read by software from the paper's tables and supplementary files (Rummagene). Names were converted to human gene symbols, whatever the organism studied; row order is not kept.

Genes (22): H4C15, PCDHB11, SPATA31D4, SRARP, COQ10B, MFSD6, AURKAIP1, CCDC85C, FAM90A14, UBE2E2, VMP1, PCDHGB5, SREK1, ALG10B, SCAMP1, PCTP, ACOT4, KIFBP, CCDC62, SRM, ATP6V0E1, LRTM1
Column: NIHMS629713-supplement-Supllementary_information_2.xlsx-S_Table_6-Copy_Number-Unnamed_269
Caption: matched normal material from 230 previously untreated lung adenocarcinoma patients who provided informed consent (**Supplementary Table 1**)

Genes (22): MRPL20, LCOR, PCDHB15, INO80D, UBP1, NRG2, TSPAN10, SLC2A7, SLC38A9, SCPEP1, H2AC19, FAM86B2, PRR9, PCDHB10, STXBP3, CEP15, EFHD1, KDM2B, TTC8, PCDHGB3, ANKRD13A, SEMA5A
Column: NIHMS629713-supplement-Supllementary_information_2.xlsx-S_Table_6-Copy_Number-Unnamed_270
Caption: matched normal material from 230 previously untreated lung adenocarcinoma patients who provided informed consent (**Supplementary Table 1**)

Genes (25): RUMY4, CRYBG2, KIAA1143, SPAG11A, SLC25A19, ETFRF1, PET100, ATG12, BRIP1, CEP120, IFNLR1, SYCP1, UPK1B, NAV3, SPHKAP, PCDHB9, PCDHGB2, CAPS2, PCDHB14, PID1, SPATA31D1, PPIAL4G, ANKRD2, TC2N, CXCL14
Column: NIHMS629713-supplement-Supllementary_information_2.xlsx-S_Table_6-Copy_Number-Unnamed_271
Caption: matched normal material from 230 previously untreated lung adenocarcinoma patients who provided informed consent (**Supplementary Table 1**)

Genes (23): MACROH2A1, SLC24A4, OSMR, PPIAL4D, WNT10A, SERPINA9, FAM43B, MYCBPAP, KLRC4-KLRK1, HHATL, PCDHB8, UBE2O, UMPS, TMEM51, ATG16L1, CNNM1, PCDHGB1, CPNE8, TMEM167A, TAF12, PCDHB13, TMEM116, UNC119B
Column: NIHMS629713-supplement-Supllementary_information_2.xlsx-S_Table_6-Copy_Number-Unnamed_272
Caption: matched normal material from 230 previously untreated lung adenocarcinoma patients who provided informed consent (**Supplementary Table 1**)

Genes (22): UBE3B, PCDHB12, DEFA1B, TAF13, QRICH2, C9orf153, MBLAC2, FIGN, SLC25A29, HEATR6, A2ML1, USP4, USP50, PAQR7, PTTG1, PCDHB7, WDR48, USP30, SLC19A3, PCDHGA11, MYOF, BSDC1
Column: NIHMS629713-supplement-Supllementary_information_2.xlsx-S_Table_6-Copy_Number-Unnamed_273
Caption: matched normal material from 230 previously untreated lung adenocarcinoma patients who provided informed consent (**Supplementary Table 1**)

Genes (21): DUS1L, XKR8, TEX9, FAM76A, PCDHB6, TMEM263, FAM221B, ILKAP, NBPF11, TMEM161B, UQCRC1, PCDHB11, TAL1, SELENOK, KIF2B, RNF14, DEGS2, ANKZF1, ORAI1, PCDHGA10, PDLIM7
Column: NIHMS629713-supplement-Supllementary_information_2.xlsx-S_Table_6-Copy_Number-Unnamed_274
Caption: matched normal material from 230 previously untreated lung adenocarcinoma patients who provided informed consent (**Supplementary Table 1**)

Genes (25): USP32, CARTPT, GPHRB, OR13J1, FAM90A19, TBX15, PCDHB10, RNFT2, AP3M1, TMEM39B, TMEM201, ITM2C, SRFBP1, VSX2, RLIG1, PROK2, USP40, NREP, CLRN1, PCDHB4, FN3K, PCDHGA9, C12orf60, POU5F1B, CCDC9B
Column: NIHMS629713-supplement-Supllementary_information_2.xlsx-S_Table_6-Copy_Number-Unnamed_275
Caption: matched normal material from 230 previously untreated lung adenocarcinoma patients who provided informed consent (**Supplementary Table 1**)

Genes (22): PPP1R9B, RNF123, MTRFR, MARVELD2, FBXL14, XYLT2, TIPE3, NBPF15, HJURP, COX8C, PCDHGA7, WDR75, FAM222A, PCDHB3, TCEA3, TRIP13, ZNF705D, CDCA8, PCDHB9, ANKRD1, VHL, SNCAIP
Column: NIHMS629713-supplement-Supllementary_information_2.xlsx-S_Table_6-Copy_Number-Unnamed_276
Caption: matched normal material from 230 previously untreated lung adenocarcinoma patients who provided informed consent (**Supplementary Table 1**)

Genes (22): CNOT8, ASPG, CBX2, C2CD4B, TMEM132C, ARSK, RHBDD1, PCDHB8, RITA1, GHITM, PCDHGA6, RDH12, NUP155, AKR7L, NSUN3, ARHGEF10L, CLEC12A, STRADB, PCDHB2, DNAI2, ELOA, VIPR1
Column: NIHMS629713-supplement-Supllementary_information_2.xlsx-S_Table_6-Copy_Number-Unnamed_277
Caption: matched normal material from 230 previously untreated lung adenocarcinoma patients who provided informed consent (**Supplementary Table 1**)

Genes (19): WNT5A, FAM81B, BICDL1, AKAP19, SKIC3, TGFBR3, HES6, PALD1, SRGAP2B, PCDHAC2, VPS13D, OR13C2, SMURF2, KIF9, PCDHB7, PCDHGA5, PPIAL4F, TMCO4, VCF1
Column: NIHMS629713-supplement-Supllementary_information_2.xlsx-S_Table_6-Copy_Number-Unnamed_278
Caption: matched normal material from 230 previously untreated lung adenocarcinoma patients who provided informed consent (**Supplementary Table 1**)

Genes (22): LMNTD1, ING5, AZI2, TIE1, PCDHGA4, HAND1, CLINT1, ANKRD13A, ASIC4, TOMM5, PPIAL4A, ENGASE, ZNF683, PCDHB6, GSC, PCDHAC1, WNT7A, EVA1B, PDCD4, CCDC112, SDSL, OR4M2
Column: NIHMS629713-supplement-Supllementary_information_2.xlsx-S_Table_6-Copy_Number-Unnamed_279
Caption: matched normal material from 230 previously untreated lung adenocarcinoma patients who provided informed consent (**Supplementary Table 1**)

Genes (20): PLCD4, ATAD3A, NAV3, PCDHGA3, XPC, PCDHA13, FBF1, MIER3, PCDHGA8, CSRNP1, TNFRSF1B, RTL1, VENTX, DENND5B, PCDHB4, TMEM132B, SPATA20, SERPINA12, DOCK10, MED7
Column: NIHMS629713-supplement-Supllementary_information_2.xlsx-S_Table_6-Copy_Number-Unnamed_280
Caption: matched normal material from 230 previously untreated lung adenocarcinoma patients who provided informed consent (**Supplementary Table 1**)

Genes (22): GORASP1, MREG, CLEC4C, ZNF705G, PCDHA9, MACO1, ZIC1, GPHRA, TMEM179, PCDHB3, CDC20B, R3HCC1L, PRIMA1, SHC4, MRPL38, UNK, PCDHGA2, PCDHA12, TMEM116, TP73, DRC10, HOMER1
Column: NIHMS629713-supplement-Supllementary_information_2.xlsx-S_Table_6-Copy_Number-Unnamed_281
Caption: matched normal material from 230 previously untreated lung adenocarcinoma patients who provided informed consent (**Supplementary Table 1**)

Genes (23): TSHB, UBE2Z, CTXN2, UBE3B, ZFYVE16, MYOT, PPIAL4E, POLL, PCDHGA1, CEP95, ZNF384, PCDHB2, WDR12, TRIM62, CDCP1, HEATR4, CNBP, PPP1R36, SLC25A34, PPIAL4C, TENT2, PCDHA11, ANKRD44
Column: NIHMS629713-supplement-Supllementary_information_2.xlsx-S_Table_6-Copy_Number-Unnamed_282
Caption: matched normal material from 230 previously untreated lung adenocarcinoma patients who provided informed consent (**Supplementary Table 1**)

Genes (19): CTNNA3, TMEM169, ADAMTS2, DEPDC4, SLC38A6, PLEKHD1, PCDHAC2, PCDHA10, TRIM47, ZNF35, TMEM263, ASPSCR1, PECR, PANK4, MATR3, DCP2, H3C13, CCDC71, TTC4
Column: NIHMS629713-supplement-Supllementary_information_2.xlsx-S_Table_6-Copy_Number-Unnamed_283
Caption: matched normal material from 230 previously untreated lung adenocarcinoma patients who provided informed consent (**Supplementary Table 1**)

Genes (21): DNER, BLNK, SCAMP1, CAMK2N1, PCDHB15, PCDHAC1, LIX1, CENPP, RLIG1, CCDC38, ZNF80, TNFRSF4, AMN1, ANKRD40, ZC3H15, ANKRD63, RUMY2, NT5DC2, MAML1, CARD14, PCDHA8
Column: NIHMS629713-supplement-Supllementary_information_2.xlsx-S_Table_6-Copy_Number-Unnamed_284
Caption: matched normal material from 230 previously untreated lung adenocarcinoma patients who provided informed consent (**Supplementary Table 1**)

Genes (20): AADACL4, ZNF366, PCDHA13, UQCRH, C9orf152, MARS2, MTRFR, PTGR2, PCDHB14, A1CF, STRADA, ASAP3, MFSD11, PCDHA7, NOPCHAP1, NRG2, DELE1, ZNF148, SLC26A6, DNAH7
Column: NIHMS629713-supplement-Supllementary_information_2.xlsx-S_Table_6-Copy_Number-Unnamed_285
Caption: matched normal material from 230 previously untreated lung adenocarcinoma patients who provided informed consent (**Supplementary Table 1**)

Genes (22): PNRC2, TMEM132C, PIANP, B3GNT7, CXCL14, BRPF1, IDNK, GOLGA8F, TMEM132D, UROD, FAM151B, PCDHA12, PCDHB13, PRAMEF5, NRBF2, PCDHA6, FAM161B, JAKMIP2, DUOXA2, CAMKV, PRR15L, PRR29
Column: NIHMS629713-supplement-Supllementary_information_2.xlsx-S_Table_6-Copy_Number-Unnamed_286
Caption: matched normal material from 230 previously untreated lung adenocarcinoma patients who provided informed consent (**Supplementary Table 1**)

Genes (21): C14orf180, H2AC19, S100Z, PCDHA11, USP1, CYBC1, PIGV, KCNIP2, SP140L, MFF, PJA2, PCDHB12, BICDL1, SLC15A4, LRRC74A, DCP1B, PCDHA5, HNRNPCL1, IFRD2, LRRC2, MACROH2A1
Column: NIHMS629713-supplement-Supllementary_information_2.xlsx-S_Table_6-Copy_Number-Unnamed_287
Caption: matched normal material from 230 previously untreated lung adenocarcinoma patients who provided informed consent (**Supplementary Table 1**)

Genes (23): CUZD1, ACKR3, ORMDL1, MAPKAPK3, CCDC88C, PCDHA4, PCDHB11, OTOP2, ISM2, VCAM1, PRAMEF9, SDSL, ADAMTS19, ANO6, NEDD1, PCDHA10, RUMY4, ARMC7, JMJD7, FYCO1, DDX46, NBPF1, DEFB4B
Column: NIHMS629713-supplement-Supllementary_information_2.xlsx-S_Table_6-Copy_Number-Unnamed_288
Caption: matched normal material from 230 previously untreated lung adenocarcinoma patients who provided informed consent (**Supplementary Table 1**)

Genes (21): CALY, PLA2G4B, RNF14, WNT2B, SEMA3B, PCDHA3, PRAMEF10, ACOT1, RNPEPL1, CHMP6, STK11IP, PCDHB10, CCDC51, MAP7D1, CEP128, CCDC125, TMEM132B, GFPT2, TTYH2, ARID2, PCDHA8
Column: NIHMS629713-supplement-Supllementary_information_2.xlsx-S_Table_6-Copy_Number-Unnamed_289
Caption: matched normal material from 230 previously untreated lung adenocarcinoma patients who provided informed consent (**Supplementary Table 1**)

Genes (19): CARTPT, ZSCAN20, SLC23A1, PCDHA7, PCDHB9, OSBPL8, IKBIP, NEUROG3, NECAP2, SLMAP, TTC7B, THOC7, GOLGA8B, PCDHA2, SLC39A10, RHBDF2, ACOT6, FAM131C, CYGB
Column: NIHMS629713-supplement-Supllementary_information_2.xlsx-S_Table_6-Copy_Number-Unnamed_290
Caption: matched normal material from 230 previously untreated lung adenocarcinoma patients who provided informed consent (**Supplementary Table 1**)

Genes (24): DRC10, MOGAT1, SNCAIP, PCDHA1, SYNDIG1L, ASCC1, DHX40, MANF, CYP20A1, NBPF11, EIF2AK4, PCDHA6, WDR82, ETFBKMT, ZBTB17, GAPT, ASCL4, GARIN2, PADI6, PCDHB8, NBPF10, GNPDA1, RNF157, IQCC
Column: NIHMS629713-supplement-Supllementary_information_2.xlsx-S_Table_6-Copy_Number-Unnamed_291
Caption: matched normal material from 230 previously untreated lung adenocarcinoma patients who provided informed consent (**Supplementary Table 1**)

Genes (21): TEX22, RTP3, DRAXIN, SPATA31C1, TMEM229B, RAB7A, CMYA5, SPC25, TAS2R43, NUP155, FN3KRP, DNAJC11, SLC30A2, C1QTNF1, SRA1, PCDHB7, EXOSC1, PCDHA5, ABTB3, AGAP1, GPHRB
Column: NIHMS629713-supplement-Supllementary_information_2.xlsx-S_Table_6-Copy_Number-Unnamed_292
Caption: matched normal material from 230 previously untreated lung adenocarcinoma patients who provided informed consent (**Supplementary Table 1**)

Genes (20): NBPF15, SYNE3, SKIC3, SPIC, RCC2, SPATA21, DEPDC4, PCDHA4, TWIST2, UNC13C, PCDHB6, HECW2, KCNAB1, EDIL3, PPP1R27, LVRN, LUZP1, OGFOD3, TAS2R31, MRPS16
Column: NIHMS629713-supplement-Supllementary_information_2.xlsx-S_Table_6-Copy_Number-Unnamed_293
Caption: matched normal material from 230 previously untreated lung adenocarcinoma patients who provided informed consent (**Supplementary Table 1**)

Genes (17): ATRIP, PARD3B, TAS2R46, ZNF750, CCDC38, ANKRD31, CDC50B, ANO4, CALHM2, FTSJ3, PCDHB4, CERT1, AJAP1, FXR1, PCDHA3, CLINT1, PRDM2
Column: NIHMS629713-supplement-Supllementary_information_2.xlsx-S_Table_6-Copy_Number-Unnamed_294
Caption: matched normal material from 230 previously untreated lung adenocarcinoma patients who provided informed consent (**Supplementary Table 1**)

Genes (23): NUP85, CKMT1A, NICN1, PCDHA2, NUTM2G, WDFY1, TMEM234, COLQ, PCDHGA8, RAD50, CUTC, DNALI1, ALKBH2, TYW5, FEM1C, TAS2R30, PCDHB3, SAMD15, PPIAL4F, METTL23, CATSPER4, SERINC5, NOPCHAP1
Column: NIHMS629713-supplement-Supllementary_information_2.xlsx-S_Table_6-Copy_Number-Unnamed_295
Caption: matched normal material from 230 previously untreated lung adenocarcinoma patients who provided informed consent (**Supplementary Table 1**)

Genes (20): PCDHA1, FOXN4, PCDHA9, TMEM132D, HSF5, TAS2R19, MYO15B, PCDHB2, KIF20A, C5orf15, PLCE1, MON1A, MTFR1L, DIS3L2, SERINC4, ACOX2, TMEM82, NYAP2, EML5, LRP8
Column: NIHMS629713-supplement-Supllementary_information_2.xlsx-S_Table_6-Copy_Number-Unnamed_296
Caption: matched normal material from 230 previously untreated lung adenocarcinoma patients who provided informed consent (**Supplementary Table 1**)

Genes (20): BAP1, NEU4, LAPTM5, SLC15A4, ACSF2, G3BP1, ALS2, ZFYVE16, PCDHAC2, C15orf62, KIAA0825, TLCD4-RWDD3, CDC42SE2, TAS2R20, SPPL3, PPIAL4E, TRNP1, CTNNBIP1, OR4D2, KBTBD8
Column: NIHMS629713-supplement-Supllementary_information_2.xlsx-S_Table_6-Copy_Number-Unnamed_297
Caption: matched normal material from 230 previously untreated lung adenocarcinoma patients who provided informed consent (**Supplementary Table 1**)

Genes (20): NEDD1, BSND, MATR3, BRI3BP, TRPC7, EOMES, ZDBF2, RSRP1, WAC, ABHD14B, TAS2R50, LHFPL2, GPR150, PCDHAC1, ICA1L, MSI2, FAAP100, FOXB2, CD164L2, NUDT14
Column: NIHMS629713-supplement-Supllementary_information_2.xlsx-S_Table_6-Copy_Number-Unnamed_298
Caption: matched normal material from 230 previously untreated lung adenocarcinoma patients who provided informed consent (**Supplementary Table 1**)

Genes (19): CSDE1, CCDC197, CHST15, PHGR1, AGTRAP, HYAL3, AMDHD1, PRAMEF12, SLC38A10, KPLCE, CDK5RAP3, RFTN2, MAML1, PCDHA13, POMGNT2, USP37, CWC27, DTWD2, NLN
Column: NIHMS629713-supplement-Supllementary_information_2.xlsx-S_Table_6-Copy_Number-Unnamed_299
Caption: matched normal material from 230 previously untreated lung adenocarcinoma patients who provided informed consent (**Supplementary Table 1**)

Genes (19): SUFU, EVI5, APBB3, DCLK3, CWC22, DELE1, FEM1C, RFLNA, ZNF608, PITHD1, CD163L1, AP1S3, PCDHA12, CANT1, SOX14, SP6, SERPINA11, PRAMEF20, IKBIP
Column: NIHMS629713-supplement-Supllementary_information_2.xlsx-S_Table_6-Copy_Number-Unnamed_300
Caption: matched normal material from 230 previously untreated lung adenocarcinoma patients who provided informed consent (**Supplementary Table 1**)

Genes (19): LIMD2, CCNO, PROX2, KCTD16, G6PC2, ZNF664, PCDHA11, BFSP2, SGPP2, ASCL4, C5orf15, USH1G, PRAMEF8, PTP4A2, UCN2, ACSL5, JAKMIP2, MAN1C1, PALM2AKAP2
Column: NIHMS629713-supplement-Supllementary_information_2.xlsx-S_Table_6-Copy_Number-Unnamed_301
Caption: matched normal material from 230 previously untreated lung adenocarcinoma patients who provided informed consent (**Supplementary Table 1**)

Genes (20): PJA2, ARID1A, PANK1, CAMK1, SEMA6A, TMEM120B, KCNH6, NIPAL3, PCDHA10, ABTB3, CD300LB, KCTD18, TNIP1, PRAMEF18, ZDHHC22, RNF180, ZNF502, CTDSP1, B4GALNT3, CDC42SE2
Column: NIHMS629713-supplement-Supllementary_information_2.xlsx-S_Table_6-Copy_Number-Unnamed_302
Caption: matched normal material from 230 previously untreated lung adenocarcinoma patients who provided informed consent (**Supplementary Table 1**)

Genes (21): TMED8, SPIC, CGGBP1, CDC7, MPP4, NBPF10, PRAMEF17, CLEC9A, ARRDC3, DDX46, SREK1IP1, FAM117A, RFT1, FXYD4, CFAP251, FLACC1, KIF19, RACK1, PCDHA8, SELENON, TRPC7
Column: NIHMS629713-supplement-Supllementary_information_2.xlsx-S_Table_6-Copy_Number-Unnamed_303
Caption: matched normal material from 230 previously untreated lung adenocarcinoma patients who provided informed consent (**Supplementary Table 1**)

Genes (17): NLN, GFPT2, CCSER2, GLT1D1, PCDHB16, H2AC18, VMP1, ZBTB47, BHLHE40, RGMB, PCDHA7, NSA2, CHCT1, ANO4, NIF3L1, SPATA3, PLA2G2C
Column: NIHMS629713-supplement-Supllementary_information_2.xlsx-S_Table_6-Copy_Number-Unnamed_304
Caption: matched normal material from 230 previously untreated lung adenocarcinoma patients who provided informed consent (**Supplementary Table 1**)

Genes (18): TSPAN10, ALKBH2, ACTR8, ZNF608, RUVBL1, C2CD4D, PLEKHG5, H2AC20, PCDHA6, RFESD, TSPAN19, TMEM198, SLC23A1, FST, ANKRA2, WFIKKN2, EXOC6, TMEM200B
Column: NIHMS629713-supplement-Supllementary_information_2.xlsx-S_Table_6-Copy_Number-Unnamed_305
Caption: matched normal material from 230 previously untreated lung adenocarcinoma patients who provided informed consent (**Supplementary Table 1**)

Genes (18): KCTD16, FOXN4, ZFAND2B, BRIP1, SHLD2, CHSY3, CADPS, LRRC47, PCDHA5, SLU7, GAL3ST2, PRAMEF4, TBC1D16, H2BC21, GNPDA1, CMTM7, REDIC1, HMHB1
Column: NIHMS629713-supplement-Supllementary_information_2.xlsx-S_Table_6-Copy_Number-Unnamed_306
Caption: matched normal material from 230 previously untreated lung adenocarcinoma patients who provided informed consent (**Supplementary Table 1**)

Genes (18): SRA1, MCCC2, PCDHA4, AFMID, OSBPL10, FAM170A, PRAMEF13, TP63, DISP3, TMBIM1, SEMA6A, DDIT4, CPO, GXYLT1, SPPL3, MYCBPAP, PAIP1, H4C14
Column: NIHMS629713-supplement-Supllementary_information_2.xlsx-S_Table_6-Copy_Number-Unnamed_307
Caption: matched normal material from 230 previously untreated lung adenocarcinoma patients who provided informed consent (**Supplementary Table 1**)

Genes (20): CHRD, BRI3BP, KIF17, SLC25A26, QRICH2, PCDHA3, PDCD6, SPATA31A1, CCNJ, OSGEPL1, MDH1B, DYNLL2, RAD9B, SH2D5, EPB41L4A, ARRDC3, POLR3G, ANKRD34B, CLEC4D, BCAR3
Column: NIHMS629713-supplement-Supllementary_information_2.xlsx-S_Table_6-Copy_Number-Unnamed_308
Caption: matched normal material from 230 previously untreated lung adenocarcinoma patients who provided informed consent (**Supplementary Table 1**)

Genes (18): EDIL3, ZSWIM6, SPATA31A7, MGAT5B, PCDHA2, MCIDAS, RGS14, RAB17, ZNF501, PHETA1, HYAL2, NCMAP, CENPK, NHSL3, PMF1-BGLAP, FBXO36, PRAC1, AMDHD1
Column: NIHMS629713-supplement-Supllementary_information_2.xlsx-S_Table_6-Copy_Number-Unnamed_309
Caption: matched normal material from 230 previously untreated lung adenocarcinoma patients who provided informed consent (**Supplementary Table 1**)

Genes (18): GLIPR1L2, PLK2, TNFAIP8L2-SCNM1, HES4, KIF2B, LRRC3B, PCDHA1, ACTBL2, SLC25A47, RNF25, CERT1, MTERF4, NR0B2, ERAP2, PCDHB16, B4GALT4, TEPSIN, ZRANB1
Column: NIHMS629713-supplement-Supllementary_information_2.xlsx-S_Table_6-Copy_Number-Unnamed_310
Caption: matched normal material from 230 previously untreated lung adenocarcinoma patients who provided informed consent (**Supplementary Table 1**)

Genes (18): RAD54L, UBE2F, COPS7B, RAD50, SMCO2, RFLNA, FAM174A, ANKRA2, GOLGA6L6, CFAP46, USP32, ARHGEF28, IQGAP2, GRHL3, B3GALNT1, GPR62, QTGAL, LDLRAD2
Column: NIHMS629713-supplement-Supllementary_information_2.xlsx-S_Table_6-Copy_Number-Unnamed_311
Caption: matched normal material from 230 previously untreated lung adenocarcinoma patients who provided informed consent (**Supplementary Table 1**)

Genes (19): KIF20A, TTF2, TMTC2, NSMCE4A, DLGAP3, SEC24A, SIL1, ZNF664, HMHB1, FAM3D, SNX4, ZNG1F, MTX3, NABP1, OVCH1, RBFOX3, CEP170B, PPP1R9B, PRAMEF11
Column: NIHMS629713-supplement-Supllementary_information_2.xlsx-S_Table_6-Copy_Number-Unnamed_312
Caption: matched normal material from 230 previously untreated lung adenocarcinoma patients who provided informed consent (**Supplementary Table 1**)

Genes (20): ARAP3, CPLX2, SYT10, IL22RA1, RAPH1, PRAMEF6, TEDC1, HCN1, TMEM120B, TMTC3, OTOS, SPATA31C2, CBX2, LYZL4, PIK3R3, DNAJB12, TNFSF10, MCCC2, CD300LF, G3BP1
Column: NIHMS629713-supplement-Supllementary_information_2.xlsx-S_Table_6-Copy_Number-Unnamed_313
Caption: matched normal material from 230 previously untreated lung adenocarcinoma patients who provided informed consent (**Supplementary Table 1**)

Genes (18): EPB41L4A, ACSM4, FAXDC2, ZC3H11D, VCF1, MIIP, COPS9, CFAP251, LHFPL2, HRCT1, SUCLG2, CNNM2, KLHL40, SLCO4C1, FBXL17, FEM1C, CDK15, MMP23B
Column: NIHMS629713-supplement-Supllementary_information_2.xlsx-S_Table_6-Copy_Number-Unnamed_314
Caption: matched normal material from 230 previously untreated lung adenocarcinoma patients who provided informed consent (**Supplementary Table 1**)

Genes (19): MMP23B, CENPK, SPATA31A1, YTHDC2, FAM114A2, GLT1D1, WBP1L, UQCRHL, HESX1, C5orf15, CELA2A, TRIM71, C14orf39, OR6B3, AMIGO2, TICAM2, CWC27, TMEM237, ALDH1L2
Column: NIHMS629713-supplement-Supllementary_information_2.xlsx-S_Table_6-Copy_Number-Unnamed_315
Caption: matched normal material from 230 previously untreated lung adenocarcinoma patients who provided informed consent (**Supplementary Table 1**)

Genes (19): NBEAL1, SLC5A8, GMPS, CDC42SE2, MICOS10, CCDC186, SLC30A5, ANKAR, TSPAN19, FBF1, GPATCH3, TMEM42, ERAP2, MRPS30, TAS2R42, KCNAB2, MAST4, CCDC85C, EFCAB3
Column: NIHMS629713-supplement-Supllementary_information_2.xlsx-S_Table_6-Copy_Number-Unnamed_316
Caption: matched normal material from 230 previously untreated lung adenocarcinoma patients who provided informed consent (**Supplementary Table 1**)

Genes (16): TRPC7, FAM117B, CRTAC1, UNK, PRAMEF7, APBB3, IQCF1, BRD8, ARHGEF28, CLSPN, ITGA10, PPTC7, CENPH, E2F7, KAT2B, DPPA3
Column: NIHMS629713-supplement-Supllementary_information_2.xlsx-S_Table_6-Copy_Number-Unnamed_317
Caption: matched normal material from 230 previously untreated lung adenocarcinoma patients who provided informed consent (**Supplementary Table 1**)

Genes (17): MRPL44, LMO4, SPMIP10, TCERG1, CCNO, NLN, SIL1, PRDM16, FOXD4L6, MTPAP, GRAMD2B, LRRC46, NANOGNB, NR1I2, GLYCTK, CCDC63, EME1
Column: NIHMS629713-supplement-Supllementary_information_2.xlsx-S_Table_6-Copy_Number-Unnamed_318
Caption: matched normal material from 230 previously untreated lung adenocarcinoma patients who provided informed consent (**Supplementary Table 1**)

Genes (18): FOXD4L5, ARAP3, ANKRD63, BTNL3, NOTUM, TXNDC15, CEP55, EIF2B5, RGS7BP, PPM1M, TNIP1, FCN3, CCDC60, SERPINA9, PLEKHA3, ZNF608, SCRN2, TINAGL1
Column: NIHMS629713-supplement-Supllementary_information_2.xlsx-S_Table_6-Copy_Number-Unnamed_319
Caption: matched normal material from 230 previously untreated lung adenocarcinoma patients who provided informed consent (**Supplementary Table 1**)

Genes (19): PLA2G2F, KANSL1L, BSN, CLEC2A, SUB1, TRAK2, PRAMEF19, PGAM5, LRRC20, CEP95, SEMA6A, MCTP1, C3orf49, C5orf63, RAD9B, FBXL17, CDC14A, RACK1, TMC8
Column: NIHMS629713-supplement-Supllementary_information_2.xlsx-S_Table_6-Copy_Number-Unnamed_320
Caption: matched normal material from 230 previously untreated lung adenocarcinoma patients who provided informed consent (**Supplementary Table 1**)

Genes (18): SNTN, BASP1, GOLGA8F, PTCD2, HNRNPA0, CWF19L1, BOLL, MBD4, YTHDC2, ARRDC3, CLEC12B, S100PBP, RILPL2, PHETA1, TRIM47, YARS1, ANKFN1, PRAMEF20
Column: NIHMS629713-supplement-Supllementary_information_2.xlsx-S_Table_6-Copy_Number-Unnamed_321
Caption: matched normal material from 230 previously untreated lung adenocarcinoma patients who provided informed consent (**Supplementary Table 1**)

Genes (15): VSX2, MKNK1, DNAH10, ZSWIM6, SLC30A5, SLC29A3, TRAPPC13, ANKRD40, TRPM8, SYNPR, H1-10, MEAF6, MSMP, LMAN2, NSA2
Column: NIHMS629713-supplement-Supllementary_information_2.xlsx-S_Table_6-Copy_Number-Unnamed_322
Caption: matched normal material from 230 previously untreated lung adenocarcinoma patients who provided informed consent (**Supplementary Table 1**)

Genes (19): METTL21A, COX8C, REP15, TMEM92, FST, SPATA31A3, AKR7A2, SPINK5, NDFIP1, PLBD2, RNLS, STRADA, USP13, JMJD7, ATG9A, LSMEM2, PCDHB16, CENPH, CEP85
Column: NIHMS629713-supplement-Supllementary_information_2.xlsx-S_Table_6-Copy_Number-Unnamed_323
Caption: matched normal material from 230 previously untreated lung adenocarcinoma patients who provided informed consent (**Supplementary Table 1**)

Genes (20): PI4K2A, SLU7, ANKRA2, ASB14, ASPG, TMTC2, LIMD1, CEP112, SPATA31A5, PRR29, PLPP3, GARIN6, NMNAT1, CCNYL1, GPX8, MLPH, SMN1, YIPF5, GRAMD2B, PLA2G4B
Column: NIHMS629713-supplement-Supllementary_information_2.xlsx-S_Table_6-Copy_Number-Unnamed_324
Caption: matched normal material from 230 previously untreated lung adenocarcinoma patients who provided informed consent (**Supplementary Table 1**)

Genes (15): RTCA, SGO2, PRAMEF22, VWA1, PAIP1, TAFA4, CSGALNACT2, MCCC2, SPRY4, TXNDC15, KALRN, TMTC3, RETREG2, RAB15, SAMD14
Column: NIHMS629713-supplement-Supllementary_information_2.xlsx-S_Table_6-Copy_Number-Unnamed_325
Caption: matched normal material from 230 previously untreated lung adenocarcinoma patients who provided informed consent (**Supplementary Table 1**)

Genes (18): MRPS15, CATSPERT, OTOP2, CCER1, CCRL2, ZC3H11D, SOX30, EPB41L4A, IQSEC3, CCDC12, POLR3G, PTCH2, MACROH2A2, MCTP1, PRAMEF15, CNTNAP3B, GLB1L, NUDT12
Column: NIHMS629713-supplement-Supllementary_information_2.xlsx-S_Table_6-Copy_Number-Unnamed_326
Caption: matched normal material from 230 previously untreated lung adenocarcinoma patients who provided informed consent (**Supplementary Table 1**)

Genes (16): ALDH4A1, UBA3, PINK1, ESM1, ALDH1L2, CENPK, ZNF705A, SLC4A9, SLC17A8, RGS14, TTYH2, PPP4R2, LRRC45, HIF1AN, PTCD2, CTXN3
Column: NIHMS629713-supplement-Supllementary_information_2.xlsx-S_Table_6-Copy_Number-Unnamed_327
Caption: matched normal material from 230 previously untreated lung adenocarcinoma patients who provided informed consent (**Supplementary Table 1**)

Genes (17): SPAG16, TRAPPC13, CYGB, SLC5A8, ZCWPW2, RPL14, ATG10, EIF3I, KIF3A, CIMIP2B, SLC23A3, RUFY2, SLC12A7, MARCKSL1, SLC39A11, ERAP2, RTL1
Column: NIHMS629713-supplement-Supllementary_information_2.xlsx-S_Table_6-Copy_Number-Unnamed_328
Caption: matched normal material from 230 previously untreated lung adenocarcinoma patients who provided informed consent (**Supplementary Table 1**)

Genes (16): TMEM232, TMEM179, LRRC43, PRAMEF1, ADAMTS6, NDFIP1, CLDN1, EIF4G3, PPTC7, SLC25A2, CMC1, WDR11, PLK2, CHPF, RNF157, ARHGEF28
Column: NIHMS629713-supplement-Supllementary_information_2.xlsx-S_Table_6-Copy_Number-Unnamed_329
Caption: matched normal material from 230 previously untreated lung adenocarcinoma patients who provided informed consent (**Supplementary Table 1**)

Genes (19): GPBAR1, PRAMEF2, SCRN3, IQGAP2, OSBPL7, SMIM15, HEATR4, B4GALT2, SPATA9, TRIM65, TCP11L2, NEK10, SMCO3, SLF2, SIL1, YIPF5, SEC22C, CCDC63, MGAT4B
Column: NIHMS629713-supplement-Supllementary_information_2.xlsx-S_Table_6-Copy_Number-Unnamed_330
Caption: matched normal material from 230 previously untreated lung adenocarcinoma patients who provided informed consent (**Supplementary Table 1**)

Genes (16): TNFRSF25, B4GALT7, CCDC60, SPRY4, H3-5, NADK, TSSK1B, ARAP3, SLC16A14, WASHC2A, SEC24A, CMTM8, RRP9, FASTKD1, UNC13D, C1QTNF1
Column: NIHMS629713-supplement-Supllementary_information_2.xlsx-S_Table_6-Copy_Number-Unnamed_331
Caption: matched normal material from 230 previously untreated lung adenocarcinoma patients who provided informed consent (**Supplementary Table 1**)

Genes (15): DRC11, CCAR1, PGAM5, FBXL17, PHACTR4, CCDC13, PPP1R27, ARB2A, DBX2, MAP3K13, PABPC4, CPLX2, SYNPO, NUDT12, PLEKHD1
Column: NIHMS629713-supplement-Supllementary_information_2.xlsx-S_Table_6-Copy_Number-Unnamed_332
Caption: matched normal material from 230 previously untreated lung adenocarcinoma patients who provided informed consent (**Supplementary Table 1**)

Genes (15): FTSJ3, YTHDC2, OGDHL, AUNIP, TNFRSF14, SLC33A1, POC1B, RHOBTB3, SLC4A9, XIRP1, CARF, STXBP4, RILPL2, TSPAN11, FAXDC2
Column: NIHMS629713-supplement-Supllementary_information_2.xlsx-S_Table_6-Copy_Number-Unnamed_333
Caption: matched normal material from 230 previously untreated lung adenocarcinoma patients who provided informed consent (**Supplementary Table 1**)

Genes (15): SLC30A5, TTC21B, DNAH10, METTL23, ADGRV1, DHX32, OTOGL, TNFRSF18, RNF44, ATG10, LRRFIP2, CCNI2, CCDC28B, PRICKLE2, FAM114A2
Column: NIHMS629713-supplement-Supllementary_information_2.xlsx-S_Table_6-Copy_Number-Unnamed_334
Caption: matched normal material from 230 previously untreated lung adenocarcinoma patients who provided informed consent (**Supplementary Table 1**)

Genes (15): FPGT, CENPH, TAC4, PPP2R2D, MRPS30, ABLIM3, PLBD2, SLC25A2, TTC21A, EFHD2, HSF5, METTL8, ADGRD1, MAGI1, PCBD2
Column: NIHMS629713-supplement-Supllementary_information_2.xlsx-S_Table_6-Copy_Number-Unnamed_335
Caption: matched normal material from 230 previously untreated lung adenocarcinoma patients who provided informed consent (**Supplementary Table 1**)

Paper: PMC4231481 (part 7 of 10)
